Paper: PMC11263348
Gene lists read by software from the paper's tables and supplementary files (Rummagene). Names were converted to human gene symbols, whatever the organism studied; row order is not kept.

Column: 12276_2024_Article_1251.nxml-Table_2-Factors
Genes (43): PRPF6 HNRNPH2 HNRNPA1 SF3B1 GEMIN5 RBM26 PPP1R8 ESRP1 AQR EFTUD2 HNRNPA3 SLU7 KHSRP SF1 PPIE RBM20 SF3B6 PCBP2 SNRPA HNRNPK RBM38 MBL2 PHAX SF3A2 SF3B2 DHX9 SNRPC LSM5 NOVA2 CDC40 DDX5 HNRNPM TARDBP CASC3 SFPQ RBM4B RBM33 SCAF1 ADAR HNRNPL PCBP1 QKI NCBP2
